Paper: PMC7063066
Gene lists read by software from the paper's tables and supplementary files (Rummagene). Names were converted to human gene symbols, whatever the organism studied; row order is not kept.

Column: fphar-11-00163.nxml--GENE
Caption: the expression levels of respective lineage specific marker genes with respect to untreated controls (**Table 1**)  Extracellular vesicle (EV) mediated lineage-specific differentiation of human mesenchymal stem cells (HMSCs) in vitroRunx2OSXBMP2BMP9TGFb1SOX9COMPCOLL 2PPARgCEBPALPLADIPOQ
Genes (7): ADIPOQ, BMP2, CEBPA, COMP, GDF2, LPL, SOX9
